Paper: PMC11360076
Source: Rummagene, which extracts columns of genes from supplementary tables. Genes are given as human symbols even where the study used another organism, and not in the table's order.

Column: pharmaceuticals-17-01079.nxml-Table_2-Upstream_Regulator
Genes (10): CLPP, HNF4A, IL15, LARP1, MLXIPL, MYCN, NFE2L2, PTEN, STK11, XBP1
